Paper: PMC10561055
Gene lists read by software from the paper's tables and supplementary files (Rummagene). Names were converted to human gene symbols, whatever the organism studied; row order is not kept.

Column: mmc3.xlsx-BCG_T0-gene_name; mmc3.xlsx-BCG_T0-hgnc_symbol
Caption: (log FC = 3.9) was marginally higher compared to T0 (log FC = 3.43) (**File S2**)  File S2. A comprehensive DEG list at T0 and T2 in BCG and LPS stimulation conditions generated after subtraction of unstimulated background, related to Figure 8
Genes (330): ABCC5, ABHD12, ACP5, ACSL5, ADA2, ADAP2, ADORA2A, ADORA3, AIF1, AKT1, ALDH1A1, AMPD3, ANXA4, AP2A2, APOC1, AQP9, ARRB1, ATG4C, ATP13A3, ATP6AP2, ATP6V0A1, BCL2A1, BCL7C, BECN1, BOP1, BRD2, BTBD6, C1orf162, CA2, CALM2, CAMK1, CAPN1, CARS2, CBFB, CCDC92, CCL1, CCL20, CCL3, CCL3L1, CCL4, CD180, CD274, CD36, CD44, CD52, CD81, CD82, CD84, CD9, CD93, CDC42EP2, CDKN1A, CEBPA, CEMIP, CFD, CMKLR1, CMTM7, COXFA4L3, CPVL, CREBL2, CRTAP, CSF2, CSF3, CSNK1G2, CTBP1, CTSA, CTSD, CTSH, CTSK, CXCL1, CXCL2, CXCL3, CXCL6, CXCL8, CXCR6, CYBB, CYC1, CYP27A1, DDIT4, DHRS9, DNAJB6, DNASE2, DOK2, DUS1L, DUSP1, EAF1, EBI3, ECI1, EDN1, EEPD1, EIF6, EMILIN2, EMP3, EPHX1, EREG, ESRRA, ESYT1, ETS2, ETV5, EVA1B, FAM107B, FAM117A, FCGR3A, FCGRT, FCMR, FCN1, FGL2, FICD, FPR2, FPR3, FRAT2, FSCN1, FYN, G0S2, GALNT1, GAS7, GASK1B, GBP4, GBP5, GCLC, GIMAP1, GK, GLB1, GNA12, GNAI2, GNAS, GNG11, GNPDA1, GPNMB, GPX1, GRK2, GSN, GSR, GZMB, HAMP, HAS1, HCAR2, HDGF, HERPUD2, HHEX, HIF1A, HK2, HLA-DMB, HNRNPAB, HNRNPK, HOMER3, HS3ST3B1, HSD3B7, IDH3G, IDO1, IFNG, IFNGR1, IL10, IL13RA1, IL18BP, IL19, IL1A, IL1B, IL1RN, IL24, IL2RA, IL36G, IL6, IMPACT, INHBA, IRF1, ITGB8, ITM2B, KAT8, KLF2, KLF3, KYNU, LGMN, LIME1, LIPA, LMNB1, LMO2, LST1, LTA4H, LY86, LY96, MACROH2A1, MAFB, MAN2B1, MAP1LC3A, MAP7D1, MCRIP2, MDFIC, ME1, MET, MFNG, MFSD1, MGAT4B, MGST2, MITF, MLEC, MMP1, MMP10, MMP14, MNDA, MPEG1, MPZL1, MRC1, MS4A4A, MS4A6A, MSC, MT1E, MT1M, MTCH1, MXI1, NAGK, NAMPT, NCF4, NFAM1, NPL, NT5DC2, NTAN1, OPN3, OSM, P2RY11, PARP12, PDE4B, PDK4, PDXDC1, PECAM1, PFKFB3, PGP, PI4K2A, PID1, PIM1, PIP5K1A, PLAUR, PLBD1, PLOD1, PMAIP1, PPFIBP2, PPP1R35, PRADC1, PRKAR1A, PRKCB, PRKCSH, PSMA6, PSMB6, PTGER2, PTGES, PTPN1, RAB1B, RAB42, RAB4A, RAB7B, REPIN1, RGL1, RGS1, RGS16, RHOH, RIN2, RIN3, RIPK2, RNASE1, RNASE6, RNASET2, RNF130, RNF144B, RNPS1, RPS15A, RPS19BP1, RPS6KA2, RUFY1, SDC4, SDCBP, SECTM1, SERPINA1, SERPINB2, SERPINB7, SERPINB9, SESN2, SGK1, SGPP1, SH3GLB2, SIGLEC15, SLAMF8, SLC25A37, SLC29A3, SLC37A2, SLC66A3, SLC7A8, SLCO2B1, SLCO3A1, SMAP2, SNN, SNX5, SOD2, ST14, STAB1, STX5, SURF4, SUSD6, TAP2, TDO2, TENT5C, TFPI2, TGFBI, THBD, THRAP3, TLE5, TLR2, TLR4, TM4SF1, TNFAIP6, TNIP1, TOM1, TREM1, TRIM25, TRIM47, TRIP10, TSPAN13, TSPAN4, TTYH3, TXN, UBAC1, UBASH3B, UBE2E2, UROS, VEGFB, VKORC1, VMO1, VMP1, VSIR, ZC3H12A, ZNF217

Column: mmc3.xlsx-BCG_T2-gene_name; mmc3.xlsx-BCG_T2-hgnc_symbol
Genes (252): ABCF1, ACE, ACOD1, ACP5, ADAP2, AIF1, AKR1A1, ALDH1A1, ANXA4, APOBEC3A, APOL2, AQP9, ARHGAP10, ARHGAP18, ARPC4, ARRB1, ASAH1, ATP6AP2, BHLHE40, BIRC2, BIRC3, BLVRB, C1orf162, CA2, CASP4, CBR1, CCL1, CCL13, CCL20, CCL24, CCL3, CCL3L1, CCL4, CCL4L2, CD180, CD36, CD52, CD68, CD82, CD84, CD9, CD93, CDC42EP1, CDC42EP2, CDKN1A, CEMIP, CFD, CHMP5, CIRBP, CLEC12A, CMKLR1, CPD, CPVL, CRTAP, CSF1R, CSF2, CSF3, CTSC, CTSD, CTSS, CXCL1, CXCL10, CXCL11, CXCL3, CXCL6, CXCL8, CYBB, CYP2S1, DAPK1, DDAH2, DDIT4, DNASE2, DOCK2, DOK2, DUSP1, EAF1, EBI3, EDN1, EEPD1, EPHX1, EREG, F3, FAU, FBP1, FCGRT, FGL2, FICD, FNDC3B, FOS, FPR2, FPR3, FSCN1, FUCA1, G0S2, GABARAP, GAPT, GASK1B, GBP2, GBP4, GBP5, GPNMB, GSN, GZMB, HAMP, HAS1, HIF1A, HK2, HLA-DMA, HLA-DMB, HLA-DRA, HS3ST3B1, HSD11B1, HSD3B7, HSPB1, IDO1, IFI30, IFI6, IFNG, IGSF6, IL10, IL17F, IL18BP, IL19, IL1A, IL1B, IL1RN, IL24, IL2RA, IL36G, IL6, INHBA, INSIG2, IRF1, IST1, KMO, LAMP2, LGALS2, LGALS9, LGMN, LIPA, LPCAT2, LSP1, LST1, LTA, LTA4H, LY86, LY96, LYZ, MAP1LC3A, MET, MFSD1, MITF, MMP1, MMP10, MMP14, MNDA, MPEG1, MPP1, MRC1, MRPL49, MS4A4A, MS4A6A, MT1E, MT1M, NAGK, NAMPT, NCF4, NFAM1, NFKBIZ, NONO, NPC2, NPL, OSM, P2RY11, PARP9, PCK2, PCSK7, PFKFB3, PIGBOS1, PIM1, PLAUR, PLBD1, PLD3, PLOD1, PSME2, PTGS2, PTPN1, PYCARD, RAB7B, RBMX, RGL1, RGS1, RIPOR2, RNASE1, RNASE6, SDCBP, SDHB, SDS, SEMA4A, SERPINA1, SERPINB2, SERPINB7, SERPINB9, SESN2, SGK1, SIGLEC15, SIRT6, SLAMF1, SLAMF8, SLC25A37, SLC29A3, SLC37A2, SLC39A14, SLC66A3, SLC67A1, SLC7A8, SLCO2B1, SLCO4A1, SOD2, SPARC, SRSF5, STAB1, TBC1D14, TCN2, TDO2, TENT5C, TFPI2, TGFBI, THBD, TLR4, TM4SF1, TMEM176A, TNFAIP6, TNFRSF18, TNFRSF1B, TNIP1, TNRC6B, TRAF3IP3, TRAF4, TREM1, TRIM34, TRIP10, TSPAN4, TSPO, TYROBP, UBXN11, UTRN, VAMP8, VMO1, VSIR, YIPF3, ZNF385A

Column: mmc3.xlsx-LPS_T0-gene_name; mmc3.xlsx-LPS_T0-hgnc_symbol
Genes (404): ABCA1, ABHD12, ACBD3, ACOD1, ACP5, ADA2, ADAP2, ADORA2A, ADORA3, AHCYL1, AIF1, AKT1, ALDH1A1, ANXA4, AP2A2, AP2S1, APOBEC3A, APOC1, APPL2, AQP9, ARHGAP10, ARHGAP18, ARHGDIB, ARNT2, ARRB1, ATG4C, ATP13A3, ATP6AP2, ATP6V0A1, ATP6V1B2, B3GNT8, BCL2A1, BECN1, BIN2, BTBD6, C1QC, C1orf162, C1orf21, C9orf72, CA12, CA2, CALM2, CAMK1, CARS2, CASP4, CBFB, CBR1, CCDC92, CCL13, CCL19, CCL20, CCL3, CCL3L1, CCL4, CD151, CD180, CD274, CD36, CD44, CD48, CD52, CD81, CD82, CD84, CD9, CD93, CDC42EP2, CDC42EP3, CDKN1A, CEBPA, CEMIP, CFB, CFD, CLPTM1L, CMC4, CMKLR1, CMTM7, COXFA4L3, CPVL, CREBL2, CRTAM, CRTAP, CRYL1, CSF2, CSF3, CTBP1, CTSA, CTSD, CTSK, CTSL, CXCL1, CXCL10, CXCL13, CXCL2, CXCL3, CXCL6, CXCL8, CXCR6, CYBB, CYP27A1, CYSTM1, DAP, DDIT4, DHRS9, DKC1, DNAJB6, DNASE2, DOK2, DUS1L, DUSP1, DUSP23, DUSP4, EAF1, EBI3, ECI1, EEPD1, EHD1, EMP3, EPHX1, EREG, ERLEC1, ESYT1, ETS2, ETV5, EVA1B, FADS3, FAM107B, FAM117A, FAM89A, FBP1, FCAR, FCGR3A, FCGRT, FCMR, FCN1, FGL2, FLVCR2, FNDC3B, FPR2, FPR3, FRAT2, FYN, G0S2, GALNT1, GAS7, GASK1B, GBP5, GCLC, GIMAP1, GK, GNA12, GNAI2, GNAS, GPNMB, GPR84, GPX1, GSN, GSR, GTF3A, GZMB, HABP4, HAMP, HAS1, HCFC1R1, HCST, HHEX, HIF1A, HK2, HLA-DMB, HNRNPAB, HOMER3, HPCAL1, HS3ST3B1, HSD3B7, IDH1, IDH3G, IDO1, IFI44L, IFNGR1, IL10, IL18BP, IL19, IL1B, IL1RN, IL24, IL2RA, IL36G, IL6, IMPACT, INHBA, INSIG2, IRF1, ISYNA1, ITGB2, ITGB3, ITGB8, ITM2B, KAT8, KDM5A, KIF22, KIF2A, KLF2, KLRG1, KYNU, LAD1, LAMP3, LDLRAP1, LGMN, LIME1, LIPA, LMNA, LMNB1, LMO2, LPAR6, LST1, LTA4H, LY86, LY9, MACROH2A1, MAN2B1, MAP1LC3A, MCMBP, MCRIP2, MDFIC, ME1, MET, MFNG, MFSD1, MFSD12, MGST2, MITF, MLEC, MMP1, MMP14, MNDA, MPEG1, MPZL1, MRC1, MRPL24, MS4A4A, MSC, MT1E, MT1H, MT1M, MT1X, MT2A, MUCL1, MXI1, NAGK, NAGPA, NAMPT, NCF1, NCF4, NFAM1, NPL, NRIP3, NT5DC2, NTAN1, NUDT1, OPN3, OSM, P2RY11, PAPSS2, PAQR8, PARP12, PARVG, PCK2, PDE4B, PDK4, PDXDC1, PECAM1, PFKFB3, PGP, PI4K2A, PKM, PLAUR, PLBD1, PLBD2, PLOD1, PLSCR1, PNKD, PNPLA2, PPA2, PPP1R35, PRADC1, PRKAR1A, PRKCB, PRXL2B, PSMB6, PTPN1, RAB42, RAB7B, RBBP7, RDH14, RGL1, RGL4, RGS1, RGS10, RGS16, RHOH, RIN2, RIN3, RIPK2, RNASE1, RNASE6, RNASET2, RNF130, RNF144B, RNPS1, RPS3, RPS5, RPS6KA2, RRP36, S100A4, S100A6, SAMSN1, SCP2, SDC4, SDCBP, SDSL, SECTM1, SERPINA1, SERPINB2, SERPINB4, SERPINB7, SERPINB9, SGK1, SGPP1, SH3GLB2, SIGLEC15, SKIL, SLAMF1, SLAMF8, SLC15A3, SLC25A37, SLC29A3, SLC2A3, SLC37A2, SLC66A3, SLC7A8, SLCO2B1, SLCO4A1, SMAP2, SMPDL3A, SNAPC1, SNAPC2, SNN, SOD2, SRSF7, ST14, STAB1, STAT3, STOM, SUSD6, TAP2, TBC1D10B, TDO2, TENT5C, TFPI2, TGFA, TGFBI, THAP12, THBD, THRAP3, TLE5, TLR2, TLR4, TM4SF1, TMEM138, TMEM175, TMEM176B, TMEM219, TNFAIP6, TNFRSF6B, TNIP1, TOM1, TOP2B, TRAF3IP3, TREM1, TRIM25, TRIM36, TRIM47, TRIP10, TSPAN13, TSPAN4, TTLL12, TTYH3, TXN, TYROBP, UBAC1, UBASH3B, UBE2E2, UBE2R2, UBL3, UBL4A, UROS, VAMP8, VDAC2, VEGFB, VMO1, VMP1, VSIR, ZC3H12A, ZMYND19

Column: mmc3.xlsx-LPS_T2-gene_name; mmc3.xlsx-LPS_T2-hgnc_symbol
Genes (302): ACE, ACOD1, ACP5, ADA2, ADAM19, ADAP2, ADORA2A, AIF1, AKR1A1, ALDH1A1, ANXA4, APOBEC3A, AQP3, AQP9, ARHGAP10, ARHGAP18, ARNT2, ARPC4, ARRB1, ATF2, ATP13A3, ATP6AP2, ATP6V1C1, B4GALT1, BCL11A, BHLHE40, BIRC3, BLVRB, C1QB, C1QC, C1orf162, C2CD5, CA12, CA2, CASP4, CBR1, CCL13, CCL19, CCL20, CCL24, CCL3, CCL3L1, CCL4, CCL4L2, CCR2, CD180, CD209, CD36, CD44, CD48, CD52, CD82, CD84, CD86, CD9, CD93, CDC42EP1, CDC42EP2, CDKN1A, CEMIP, CFB, CFD, CFLAR, CHI3L2, CLEC12A, CMKLR1, COXFA4L3, CPD, CPVL, CREM, CRTAM, CRTAP, CSF3, CTSB, CTSC, CTSD, CTSS, CXCL1, CXCL10, CXCL11, CXCL13, CXCL2, CXCL3, CXCL6, CXCL8, CYB561A3, CYBB, CYP27B1, CYSTM1, DDAH2, DDB1, DDIT4, DNASE2, DOK2, DUSP1, DUSP4, EAF1, EBI3, EEPD1, EGR2, EREG, ERGIC1, ETS2, FBP1, FCAR, FCMR, FGL2, FNDC3B, FOS, FOSL2, FPR2, FPR3, FUCA1, G0S2, GABARAP, GALNT2, GAPT, GASK1B, GK, GLIPR1, GLRX, GPNMB, GPR84, GSN, GZMB, H2BC4, HAMP, HAS1, HCK, HCST, HIF1A, HK2, HLA-DMA, HLA-DMB, HLA-DPA1, HLA-DRA, HLA-F, HS3ST3B1, HSD11B1, HSD3B7, IDO1, IFNAR1, IGSF6, IL10, IL18BP, IL19, IL1B, IL1RN, IL24, IL2RA, IL36G, IL6, IMPACT, INHBA, INSIG2, IST1, ITGB3, ITGB8, KMO, LAMP2, LGALS2, LGALS9, LGMN, LIPA, LMNB1, LPAR6, LPCAT2, LSP1, LST1, LTA4H, LY86, MAP1LC3A, MAPKAPK2, MAT2A, MBNL1, MCRIP2, MET, MFSD1, MGLL, MICA, MITF, MLX, MMP1, MMP14, MNDA, MPEG1, MPP1, MPZL1, MRC1, MS4A4A, MSC, MT1E, MT1F, MT1H, MT1M, MT1X, MT2A, MTF1, MTHFS, MUCL1, NAGK, NAMPT, NCF1, NCF4, NCK1, NFAM1, NFKBIA, NFKBIZ, OSM, P2RY11, PAPSS2, PARP9, PARVG, PCK2, PCSK7, PDPN, PECAM1, PFKFB3, PID1, PIM1, PLAUR, PLBD1, PLD3, PLOD1, PPP1R14B, PSMD5, PTGS2, PTPN1, QSOX1, RAB7B, RAMP1, RETN, RGS1, RGS16, RHBDF2, RIPOR2, RNASE1, RNASE6, RPL18, S100A4, SAMSN1, SDHB, SDS, SDSL, SEMA4A, SERPINA1, SERPINB2, SERPINB4, SERPINB7, SERPINB9, SESN2, SGK1, SH3PXD2B, SIGLEC15, SIGLEC5, SIRT6, SLAMF1, SLAMF8, SLC16A7, SLC23A2, SLC25A37, SLC29A3, SLC37A2, SLC66A3, SLC7A8, SLCO2B1, SLCO4A1, SMIM3, SMPDL3A, SNAPC1, SOD2, SPTSSA, STAB1, STOM, TBC1D14, TCN2, TDO2, TENT5C, TFPI2, TGFA, TGFBI, THBD, TLR2, TLR4, TM4SF1, TMEM138, TNFAIP6, TNFRSF1B, TNFRSF6B, TNIP1, TOM1, TRAF3IP3, TREM1, TRIP10, TYROBP, UBXN11, UTRN, VCAN, VMO1, VMP1, VSIR, ZNF385A
